Paper: PMC9614267
Source: Rummagene, which extracts columns of genes from supplementary tables. Genes are given as human symbols even where the study used another organism, and not in the table's order.

Column: DataSheet_2.docx-0-Gene
Caption: results from the TCGA database, which confirmed our findings at the gene level ( **Figures S2**)  Click here for additional data file
Genes (20): ACO1 ACP1 AOC1 ATP6AP1 ATP7A CIAPIN1 COA6 DLAT FDX1 FDX2 ISCA2 LIPT1 MT-CO1 MTF1 NDOR1 NUBP2 PDHA1 SCO2 SLC25A3 VMA12

Column: DataSheet_1.docx-0-Gene_symbol
Caption: regulatory pathway, copper metabolism diseases, mitochondrial respiratory, and iron-sulfur cluster proteins were exhibited in **Table S1**  Click here for additional data file
Genes (95): ABCB10 ABCB11 ABCB4 ABCB6 ABCB7 ABCB8 ACO1 ACO2 ACP1 AOC1 AOC2 AOC3 AP1S1 ATOX1 ATP6AP1 ATP7A ATP7B ATP8B1 CCS CDKN2A CDKN3 CIAO1 CIAO2A CIAO2B CIAPIN1 COA6 COMMD1 COX11 COX17 COX19 CP CUTC DBT DLAT DLD DLST DPYD FDX1 FDX2 FDXR FXN GCSH GLRX5 GLS HEPH HSCB HSPA8 HSPA9 IBA57 IDH1 IDH2 ISCA1 ISCA2 ISCU LIAS LIPT1 LIPT2 MPI MT-CO1 MT-CO2 MT-CO3 MT1A MT1E MT1F MT1G MT1X MT2A MT3 MTF1 NDOR1 NFE2L2 NFS1 NFU1 NLRP3 NUBP1 NUBP2 NUBPL PDHA1 PDHB SCO1 SCO2 SDHA SDHB SDHC SDHD SLC25A3 SLC31A1 SLC31A2 SLC33A1 SOD1 SOD2 SOD3 TPI1 VMA12 VMA22

Column: DataSheet_1.docx-0-Ensembl_ID
Caption: regulatory pathway, copper metabolism diseases, mitochondrial respiratory, and iron-sulfur cluster proteins were exhibited in **Table S1**  Click here for additional data file
Genes (90): ABCB10 ABCB11 ABCB4 ABCB6 ABCB7 ABCB8 ACO1 ACO2 ACP1 AOC1 AOC2 AOC3 AP1S1 ATOX1 ATP6AP1 ATP7A ATP7B ATP8B1 CCS CDKN2A CDKN3 CIAO1 CIAO2A CIAO2B CIAPIN1 COA6 COMMD1 COX11 COX17 COX19 CP CUTC DBT DLAT DLD DLST DPYD FDX1 FDX2 FDXR FXN GCSH GLRX5 GLS HEPH HSCB HSPA8 HSPA9 IBA57 IDH1 IDH2 ISCA1 ISCA2 ISCU LIAS LIPT1 LIPT2 MPI MT1A MT1E MT1F MT1G MT1X MT2A MT3 MTF1 NDOR1 NFS1 NFU1 NLRP3 NUBP1 NUBP2 NUBPL PDHA1 PDHB SCO1 SCO2 SDHA SDHB SDHC SDHD SLC25A3 SLC31A1 SLC31A2 SLC33A1 SOD1 SOD3 TPI1 VMA12 VMA22
